Paper: PMC13716965
Gene lists read by software from the paper's tables and supplementary files (Rummagene). Names were converted to human gene symbols, whatever the organism studied; row order is not kept.

Column: tvst-15-10-31_s004.pdf-0-Gene
Genes (33): CCL13 DCN KIR3DL1 CD40 MMP7 CCL3 CD4 CXCL1 TNFSF10 ARG1 FGF2 TNFRSF21 MUC16 IL2 NOS3 PDGFB TNFSF12 KDR CCL8 CD28 NCR1 LGALS9 CD5 CXCL8 TNFSF14 PDCD1 CXCL9 CXCL11 CCL19 FASLG IL18 GZMH TGFB1

Column: tvst-15-10-31_s004.pdf-1-LGALS1
Genes (35): IL6 CD244 CA9 ADA CD70 IL5 CD8A PGF IL15 IL10 LAG3 CXCL5 TNFRSF12A HGF CD40LG CCL17 IL7 TNFRSF9 TEK CRTAM CX3CL1 CCL7 ADGRG1 CCL23 IL1A TNFRSF4 CXCL10 ANGPT1 CD274 HMOX1 EGF GZMA IL33 CCL2 CD27

Column: tvst-15-10-31_s004.pdf-2-CD83
Genes (18): CSF1 CASP8 ANGPT2 CXCL12 IFNG IL12RB1 IL13 MMP12 GZMB CCL20 IL4 LAMP3 ICOSLG KLRD1 TNF VEGFA CXCL13 PDCD1LG2
